Paper: PMC6877515
Gene lists read by software from the paper's tables and supplementary files (Rummagene). Names were converted to human gene symbols, whatever the organism studied; row order is not kept.

Column: 41419_2019_2123_MOESM3_ESM.docx-0-Gene
Caption: Supplementary Table 1
Genes (9): DUSP1, DUSP10, DUSP16, DUSP4, GAPDH, MAP2K4, MAP2K7, MAPK8, MAPK9
